Paper: PMC12692639
Gene lists read by software from the paper's tables and supplementary files (Rummagene). Names were converted to human gene symbols, whatever the organism studied; row order is not kept.

Column: ijms-26-11615.nxml-Table_1-PARK
Genes (7): CHCHD2, FBXO7, LRRK2, PARK7, PINK1, PRKN, VPS13C

Column: ijms-26-11615.nxml-Table_1-Gene
Genes (8): CHCHD2, FBXO7, LRRK2, PARK7, PINK1, PRKN, SNCA, VPS13C
